Paper: PMC5877863
Source: Rummagene, which extracts columns of genes from supplementary tables. Genes are given as human symbols even where the study used another organism, and not in the table's order.

Column: pone.0194938.s002.xlsx-DMR_Gender_BCuncorrected-Gene_1
Caption: embryonic lung fibroblast cells was downloaded and merged with our DMR outcomes reported in **S1 Table**  Differential methylated positions.(XLSX)  Click here for additional data file
Genes (36): KCNAB3, TRPM2, HLA-F, FAM171A2, GAS7, TNXB, TMEM131, SLC52A3, RUNX1, PFKFB3, TIMP2, PNPLA2, UNC45A, ANGPT2, ALOX12, TCF7, TBCD, LTBP1, TFDP1, LMTK1, CSTA, PRDM1, AVIL, ZC3H12D, OSBPL5, IRF5, PEX14, FYB1, ZMYND8, ZDHHC14, SPRED3, CPT1B, TOLLIP, NAV1, MS4A3, MNMIP1

Column: pone.0194938.s002.xlsx-DMR_Gender_BCuncorrected-Gene_2
Caption: embryonic lung fibroblast cells was downloaded and merged with our DMR outcomes reported in **S1 Table**  Differential methylated positions.(XLSX)  Click here for additional data file
Genes (5): WWP2, CHKB, PRDM1, MCPH1, TFDP1

Column: pone.0194938.s002.xlsx-DMR_Gender_BCcorrected-Gene_1
Caption: embryonic lung fibroblast cells was downloaded and merged with our DMR outcomes reported in **S1 Table**  Differential methylated positions.(XLSX)  Click here for additional data file
Genes (94): RFPL2, LOC391322, PLEKHH2, DUSP22, HOXA6, GABRG1, KLHL35, ZNF714, CFAP46, FRMD4A, MYT1L, ZDHHC14, HLA-DRB1, SPIDR, NAPRT, NKAPL, SORBS2, KLHL28, LPCAT1, MNMIP1, TNXB, NXPH2, TP53INP1, EML3, KRTCAP3, ISOC2, MAP10, ZNF681, PFN3, CHCT1, GSTT1, SPATC1L, HOXA5, NINJ2, ZNF561, LGR6, EIF4E, TMEM131, HLA-DPB1, FBXL16, HDAC4, THSD7A, PM20D1, MRI1, SACK1A, NPBWR2, MTMR9, TFCP2, RUNX1, ELN, FZD1, RNF39, MZF1, SSR3, CCL25, CPT1B, PRSS22, SPRED3, A1BG, SSH1, MICB, RUFY1, GSTT4, NFE2L3, LTBP3, TBC1D16, SUCLG2, DLGAP2, KLB, LIG4, F2RL1, CRHBP, NRP2, PCDHGA2, TEX14, GET1, LHX6, DNHD1, ADCY7, PRX, MOV10L1, FAM171A2, TEX26, COL1A2, PRKAR1B, GPR27, COL11A2, KCNAB3, RPLP1, HLA-F, GFPT2, PARD6G, GCNT2, STK32C

Column: pone.0194938.s002.xlsx-DMR_Gender_BCcorrected-Gene_2
Caption: embryonic lung fibroblast cells was downloaded and merged with our DMR outcomes reported in **S1 Table**  Differential methylated positions.(XLSX)  Click here for additional data file
Genes (6): EIF4E3, OR2C3, TOGARAM1, ZNF714, DNAAF5, MTA2

Column: pone.0194938.s003.xlsx-DMP_overlap_Bacalini-UCSC_REFGENE_NAME
Caption: evaluation of the replication, i.e., we used genome-wide adjusted q-values; q<0,05 was assumed significant. **S2 Table**  Replicated differential methylated positions and regions.(XLSX)  Click here for additional data file
Genes (39): CPLX1, MYORG, VPS37B, ASCL2, NAV1, SACK1H, HHIP, IGFBP2, MAP3K6, HOXA5, CCDC102A, PFN3, CCDC17, FBXL16, LMF1, FAM171A2, ACAP1, HLA-DQB1, SLC52A3, TET1, ELFN1, EVA1B, C1orf35, HOXA2, CELSR3, CCDC144A, DECR2, BCL9L, MAPK11, DLL1, GLI4, TNXB, SAMD11, SP6, GP5, TMEM151B, EBF4, CCDC60, HOXA4

Column: pone.0194938.s003.xlsx-DMR_overlap_Bacalini-BC_uncorrected; pone.0194938.s003.xlsx-DMR_overlap_Bacalini-BC_corrected
Genes (14): GABBR1, NAV1, PRDM8, HHIP, HOXA5, HOXA2, PRDM16, DLL1, HOXA6, NCAM1, HOXA4, RUNX1, KDM2B, EBF4
